Paper: PMC12578269
Source: Rummagene, which extracts columns of genes from supplementary tables. Genes are given as human symbols even where the study used another organism, and not in the table's order.

Column: DNEU-86-0-s001.docx-4-gene_name
Genes (12): MT-ATP6, MT-ATP8, MT-CO1, MT-CO2, MT-CO3, MT-CYB, MT-ND1, MT-ND2, MT-ND3, MT-ND4, MT-ND4L, MT-ND5
